Paper: PMC11485231
Gene lists read by software from the paper's tables and supplementary files (Rummagene). Names were converted to human gene symbols, whatever the organism studied; row order is not kept.

Column: 41586_2024_7762_MOESM6_ESM.xlsx-CART_All_markers-Gene
Genes (1150): ABCE1 ABLIM1 ACAT2 ACSL4 ACTA2 ACTG2 ACTN1 ADAM19 ADD3 ADGRE5 ADGRL2 ADTRP AFAP1L2 AFDN AHI1 AHNAK AIF1 AIM2 AK4 AKAP12 ALCAM ALDH1A1 ALDOC ALOX5AP AMOTL2 ANGPT1 ANK3 ANKRD33B ANKRD37 ANLN ANXA1 APBB2 APOC2 APOLD1 AQP3 ARF4 ARG2 ARHGAP11A ARHGAP19 ARHGAP29 ARHGAP6 ARID5A ARL4C ARL6IP1 ARMH1 ASAP1 ASB2 ASF1B ASPM ATAD2 ATAD3A ATAD3B ATAD5 ATF3 ATF5 ATP1B1 AURKA AURKB BACH2 BASP1 BATF BATF3 BBC3 BCAT1 BCL2A1 BCL2L1 BCL2L11 BDNF BEND5 BHLHE40 BIRC3 BIRC5 BLVRB BMERB1 BNIP3 BNIP3L BOP1 BRCA1 BRCA2 BRIX1 BTG3 BTK BUB1 BUB1B C12orf75 C17orf58 C1QBP C1orf21 C20orf204 C21orf58 CALD1 CALHM6 CALM2 CALR CAMK1 CAVIN1 CAVIN2 CAVIN3 CBFA2T3 CBR3 CCDC18 CCDC34 CCDC50 CCDC6 CCDC88A CCL1 CCL2 CCL20 CCL22 CCL3 CCL3L1 CCL4 CCL4L2 CCL5 CCN1 CCN2 CCNA2 CCNB1 CCNB2 CCND2 CCNE1 CCNE2 CCNF CCR6 CCR7 CCT2 CCT3 CCT5 CCT6A CD19 CD27 CD36 CD38 CD4 CD40LG CD52 CD55 CD59 CD69 CD70 CD74 CD80 CD82 CD83 CD84 CD86 CD8A CD8B CD9 CDC20 CDC25B CDC45 CDC6 CDCA2 CDCA3 CDCA5 CDCA8 CDH11 CDH2 CDK1 CDK6 CDKN1A CDKN1C CDKN2D CDKN3 CDT1 CEBPD CELF4 CENPA CENPE CENPF CENPM CENPU CENPV CENPW CEP128 CEP55 CHAF1A CHCHD10 CHDH CHEK1 CHORDC1 CIITA CIP2A CISH CIT CITED2 CKAP2 CKAP2L CKAP5 CKB CKS1B CKS2 CLC CLIC3 CLMB CLSPN CLU CMSS1 CNKSR3 CNRIP1 COL16A1 COL1A1 COL1A2 COL3A1 COL8A1 COMMD1 CORO1B COXFA4L3 CP CPA3 CPE CREM CRIP1 CRTAM CRYAB CSF1 CSF2 CSF2RB CSNK2A3 CST7 CTLA4 CTNNA1 CTNNAL1 CTPS1 CTSH CTSL CTSW CTTNBP2 CXCL10 CXCL11 CXCL13 CXCL8 CXCR3 CXCR4 CXCR6 CXXC5 CYB5A CYCS CYP1B1 CYP51A1 CYP7B1 CYSLTR1 CYTIP DAB2 DAB2IP DAPP1 DCLK1 DCTPP1 DCUN1D5 DDAH2 DDIT3 DDIT4 DDX21 DDX39A DDX3Y DDX60 DEPDC1 DEPDC1B DGKI DHFR DHRS3 DIAPH3 DIRAS3 DKC1 DLC1 DLGAP5 DNAJA1 DNAJC12 DOCK7 DPP4 DPYSL3 DRC9 DST DTL DTYMK DUSP2 DUSP4 DUSP5 DUSP6 DUT E2F1 E2F2 E2F7 E2F8 EBF1 EBI3 EBNA1BP2 ECE1 ECT2 EED EEF1E1 EEIG1 EFEMP2 EFNB2 EGLN3 EGR1 EGR3 EHD2 EHD4 EIF1AX EIF1AY EIF4A1 EIF4EBP1 EIF4G1 EIF5A EIF5B ELL2 EMP1 EMX2 ENO1 ENO2 ENTPD1 EOMES EPAS1 EPB41L2 EPSTI1 ERRFI1 ESCO2 ESF1 ETF1 ETS2 ETV1 ETV7 EVA1B EVI5 EZH2 F2R F5 FABP5 FADS1 FAM107B FAM111A FAM111B FAM162A FAM216A FAM3C FANCI FASLG FBXO32 FBXO5 FCER1A FCER1G FCGR3A FCMR FDXR FEN1 FER FERMT2 FEZ1 FGF7 FGFBP2 FGFR1 FILIP1L FKBP11 FKBP4 FLRT2 FLT1 FN1 FNBP1L FOS FOSB FOXG1 FOXM1 FOXP3 FRMD4B FSCN1 FSTL1 FTH1 FURIN FXYD2 FZD2 G0S2 GADD45A GADD45B GALM GAPDH GAPT GAS1 GAS7 GATA1 GATA2 GATA3 GBP1 GBP4 GBP5 GCNT1 GCSAML GCSH GIMAP4 GIMAP7 GINS2 GJA1 GJB2 GJB6 GJC1 GK GLS GLUL GMNN GNA15 GNG4 GNL3 GNLY GNPDA1 GOLIM4 GP1BB GPATCH4 GPN3 GPR155 GPR183 GPRIN3 GPSM2 GRAMD1B GRPEL1 GSTM3 GTPBP4 GTSE1 GZMA GZMB GZMH GZMK H1-1 H1-2 H1-3 H1-4 H1-5 H2AC11 H2AC12 H2AC13 H2AC14 H2AC15 H2AC16 H2AC17 H2AC19 H2AC20 H2AC21 H2AC25 H2AC4 H2AC6 H2AC8 H2AX H2AZ1 H2BC15 H2BC18 H2BC3 H2BC9 H3-5 H3C10 H3C13 H3C2 H3C3 H3C4 H3C7 H3C8 H4C15 H4C3 H4C4 H4C5 H4C8 H4C9 HAS2 HAVCR2 HBD HBEGF HDC HELLS HERC5 HES1 HILPDA HJURP HLA-DMA HLA-DMB HLA-DPA1 HLA-DPB1 HLA-DQA1 HLA-DQA2 HLA-DQB1 HLA-DRA HLA-DRB1 HLA-DRB5 HLF HLX HMGA1 HMGA2 HMGB1 HMGB2 HMGB3 HMGCS1 HMGN2 HMGN3 HMMR HNRNPAB HNRNPDL HOPX HOXA5 HPGD HPGDS HRH2 HSP90AA1 HSP90AB1 HSP90B1 HSPA1A HSPA5 HSPA8 HSPA9 HSPD1 HSPE1 HSPH1 ICAM1 ICOS ID2 ID3 IDH2 IER3 IFI27 IFI30 IFI44 IFI44L IFI6 IFIH1 IFIT1 IFIT2 IFIT3 IFITM3 IFNG IFRD2 IGF2BP2 IGFBP2 IGFBP4 IGFBP6 IGFBP7 IKZF2 IKZF3 IL12RB2 IL13 IL17A IL17F IL18R1 IL1A IL1R1 IL1R2 IL1RN IL2 IL21 IL22 IL23A IL2RA IL3 IL31 IL32 IL33R IL3RA IL4 IL4I1 IL5 IL7R IL9 INCENP INHBA INSIG1 INSIG2 IRF1 IRF4 IRF8 ISG15 ISG20 ITGA1 ITGA2 ITGA4 ITGB1 ITM2C ITPR1 JPT1 JUN JUNB KCNN4 KDELR2 KIF11 KIF14 KIF15 KIF18A KIF20A KIF20B KIF21A KIF23 KIF2A KIF2C KIF3A KIF3B KIF4A KIFC1 KIT KITLG KLF2 KLF3 KLF4 KLF6 KLHL23 KLRB1 KLRC1 KLRC2 KLRC3 KLRC4 KLRD1 KLRK1 KNL1 KNSTRN KPNA2 KPNB1 KRT1 LACTB LAG3 LAIR2 LAPTM4B LAYN LBH LDHA LDLRAD4 LGALS1 LGALS12 LGALS3 LHFPL6 LIF LIG1 LIMA1 LIME1 LIMK2 LMAN1 LMCD1 LMNA LMNB1 LMO2 LMO4 LMO7 LOX LPCAT2 LRP1 LRP6 LRRC59 LRRN3 LST1 LTA LTB LTC4S LXN LY75 LYAR LYN LYST LYZ MAD2L1 MAF MAK16 MAL MALT1 MANF MAP1B MAP3K8 MAPK8 MARCKS MARCKSL1 MCM10 MCM2 MCM3 MCM4 MCM5 MCM6 MCM7 MCOLN2 MDFIC MDM2 MDN1 MECOM MEF2C MEIS1 MEIS2 MELK METRN METRNL MFSD2A MIF MKI67 MLF1 MMP2 MND1 MRAS MRPL12 MRPL4 MRPS26 MRTO4 MS4A2 MSH6 MT-ND2 MT-ND4 MT-ND5 MT-ND6 MT1E MT1F MT1G MT1X MT2A MTHFD2 MTSS1 MX1 MX2 MXD3 MXI1 MYB MYBL2 MYC MYDGF MYEF2 MYH10 MYH9 MYO1E MYOF MZB1 NAMPT NBEAL1 NCAM1 NCAPD2 NCAPD3 NCAPG NCAPG2 NCAPH NCF2 NDC80 NDFIP1 NDUFV2 NEIL3 NEK2 NETO2 NFE2 NFIA NFIB NFIL3 NFIX NFKB1 NFKB2 NFKBIA NINJ1 NKG7 NMB NME1 NOLC1 NOP14 NOP16 NOP56 NPM1 NPM3 NPW NQO1 NR2F1 NR2F2 NR4A3 NRG1 NRN1 NRP2 NSG1 NT5DC2 NT5E NTRK1 NTRK2 NUCB2 NUCLEOLIN NUDT4 NUF2 NUS1 NUSAP1 OAS1 OASL ODC1 ORC6 OSM P2RX5 P4HA1 P4HA2 PA2G4 PAICS PAK1IP1 PAK3 PALLD PALM2AKAP2 PAM16 PASK PBK PBX1 PCDH19 PCDH7 PCLAF PCNA PCNT PCOLCE PDCD4 PDE4B PDGFA PDGFRA PDIA6 PDLIM1 PDLIM4 PECAM1 PERP PFDN2 PFKP PFN2 PGAM1 PGAP1 PGK1 PGM2L1 PGP PHF19 PHF6 PHGDH PHLDA1 PHLDA2 PHLDB2 PHTF2 PIF1 PIK3AP1 PIM2 PIM3 PINX1 PKM PKMYT1 PLA2G4A PLAAT3 PLAAT4 PLAC8 PLAGL1 PLAGL2 PLEK PLK1 PLK2 PLOD2 PLPP3 PLS3 PMAIP1 PMCH PMEPA1 PMP22 PNO1 PNPT1 POLQ POLR1G POLR2H POLR2K POLR3G POLR3K PPA1 PPAN PPARG PPFIBP1 PPIF PPME1 PPP1R14B PPP1R15A PRC1 PRDM1 PRDX1 PRDX4 PRF1 PRG2 PRKG2 PRMT1 PRR11 PRRX1 PRSS57 PSMA6 PSMB5 PSTPIP2 PTGER4 PTGES3 PTGIR PTGS2 PTTG1 PUM3 PYCR1 PYHIN1 QTMAN RAB11FIP1 RAB13 RAB32 RAB37 RAB9A RACGAP1 RAD21 RAD50 RAD51AP1 RALB RAN RANBP1 RASGRP2 RBFOX2 RBM8A RBP1 RBPJ RBPMS RCAN1 RCBTB2 RDH10 REL RERE RFC3 RFLNB RGCC RGL4 RGS1 RGS16 RGS2 RHEX RHOB RHOBTB3 RHOC RIPOR2 RND3 RNF11 RNF19A RNF19B RNF213 RPF2 RPL22L1 RPL23 RPL39L RPS17 RPS20 RPS4Y1 RRM1 RRM2 RRP1 RRP7A RRS1 RSAD2 RTKN2 RUNX1 RUNX1T1 RYBP RYK S100A4 S100A6 S100B SAC3D1 SAMD3 SAP30 SAT1 SATB1 SDC4 SDF2L1 SEC11C SEC61B SEC61G SELL SEPTIN11 SERBP1 SERPINB9 SESN3 SET SGK1 SGO1 SGO2 SH2D2A SHCBP1 SHOX2 SIGLEC6 SIRPG SLA SLAMF1 SLAMF7 SLC16A3 SLC1A4 SLC25A4 SLC27A2 SLC2A3 SLC35F3 SLC3A2 SLC40A1 SLC43A3 SLC7A5 SLFN5 SLIRP SMARCA2 SMC1A SMC2 SMC4 SMS SNRPD1 SNX9 SOCS1 SOCS2 SORL1 SOX4 SOX9 SP140 SPAG5 SPARC SPATS2L SPC25 SPDL1 SPI1 SPINT2 SPOCK2 SPRED1 SPRY1 SPRY2 SPTBN1 SQLE SQOR SRGAP3 SRGN SRM SSR3 STARD4 STAT1 STAT3 STAT5A STC1 STING1 STIP1 STMN1 SYNCRIP SYNE2 SYNGR2 SYTL3 TACC3 TBC1D4 TBX21 TC2N TCEAL3 TCEAL4 TCF4 TCF7 TCF7L2 TCN1 TCP1 TCTN3 TDG TEAD1 TENM4 TESC TFRC TGFBR3 THBS1 THEMIS THRA TIGIT TIMD4 TIMP1 TIMP2 TIMP3 TJP1 TK1 TMEM120A TMEM273 TMEM47 TMPO TNC TNF TNFAIP3 TNFAIP8 TNFRSF18 TNFRSF4 TNFRSF9 TNFSF10 TNFSF13B TNFSF14 TNFSF9 TNIP1 TNIP2 TNIP3 TOMM40 TOP2A TPI1 TPM1 TPM2 TPM4 TPRG1 TPSAB1 TPSB2 TPSD1 TPX2 TRAF1 TRAF4 TRAP1 TRIM22 TROAP TSC22D3 TSHZ2 TSLIG3A TSPAN13 TSR1 TTF2 TTK TUBA1A TUBA1B TUBA1C TUBA4A TUBB TUBB3 TUBB4B TWIST1 TXN TXNIP TYMP TYMS TYROBP UBALD2 UBASH3B UBE2C UBE2S UBE2T UCP2 UHRF1 UNG UPP1 UQCC6 USP12 USP18 VASP VCAN VDAC1 VDR VEGFA VIM WARS1 WDR3 WDR43 WDR76 WLS XAF1 XCL1 XCL2 XRCC2 XYLT2 YBX1 YBX3 YRDC ZBED2 ZBTB16 ZBTB32 ZC3H12C ZEB2 ZFHX3 ZFHX4 ZFP36L1 ZNF282 ZNF503 ZNF593 ZNF683 ZNF90 ZWINT
